Gene lists read by software from the paper's tables and supplementary files (Rummagene). Names were converted to human gene symbols, whatever the organism studied; row order is not kept.

Genes (79): MPI TRPM1 PIGW NRROS FAN1 SNAP29 CHAT ZNHIT3 CDHR1 OTOA CDC45 CNNM4 PCYT1A ANAPC1 NCF1 MYH11 RBM8A NCAPH ATP2A1 CD19 POLR3GL GP1BB POR TOP3A NPHP1 CORO1A FDFT1 BBS4 PRODH TANGO2 EDC3 MIEF2 IGLL1 MIPEP PI4KA TNFRSF13B RP1L1 MAT1A ATPAF2 ALDOA MERTK LZTR1 B9D1 ALDH3A2 RNF168 MYO15A TFRC HERC2 MDH2 CEP19 NDE1 GRAP STRA6 LAT OTUD7A PMP22 ABCC6 UQCRC2 SACS TBX6 LMAN2L SLC18A3 ERCC6 RBP3 HJV SLC25A1 NSMCE3 SCARF2 TXNRD2 ADRA2B COX5A PRRT2 OCA2 ACKR5 SGCG COX10 TUFM DYNLT2B PEX11B
Column: 13073_2022_1113_MOESM1_ESM.xlsx-Table_S5-Table_S5_Gene-level_NAHR_contribution_to_carrier_allele_and_recessive_disease_burden_as_well_as_NAHR_Deletion_Impact_to_Recessive_Traits_DIRT
Caption: For genomic deletions with a population prevalence over **1**  Additional file 1: Table S1. All clinically reported recurrent deletions and their prevalence estimates. Table S2. All 717 recurrent genomic deletions predicted based on the repeat structure in the human reference genome GRCh38. Table S3. Carrier disease allele frequencies by allele. Table S4. Carrier allele frequency burden by gene. The list is ranked by genes from the highest burden to the lowest burden. The frequency burden in this list only includes the actual observed variants; the 10% extra hypothetical uncharacterized alleles as described in the Methods section are not included. Table S5. Gene-level NAHR contribution to carrier allele and recessive disease burden as well as NAHR Deletion Impact to Recessive Traits (DIRT). This table is comprised of five panels, representing results generated using data from the general population and four specific ethnic groups, including African (AFR), Latino (AMR), East Asian (EAS), and European (EUR). Table S6. Meta-analyses for literature reported patients affected with the 13 recessive disorders contributed by significant NAHR-mediated deletion burden. Compound heterozygous variants are split into two rows with each row representing one variant. Table S7. Molecular findings of recurrent deletions identified from clinical exome sequencing. Table S8. Literature review for 15q13.3 recurrent deletions

Genes (26): CORO1A SCARF2 POLR3GL COX5A TUFM RBM8A NPHP1 OTUD7A EDC3 PRODH PRRT2 B9D1 NCAPH NDE1 LAT UQCRC2 ALDOA MYH11 PEX11B ADRA2B SLC18A3 PMP22 CEP19 MIEF2 COX10 GRAP
Column: 13073_2022_1113_MOESM1_ESM.xlsx-Table_S6-Unnamed_1

Genes (59): PRODH COX5A CEP19 GRAP ZNHIT3 COX10 NDE1 PEX11B PI4KA TBX6 DYNLT2B B9D1 ALDH3A2 OTUD7A FDFT1 PRRT2 LAT RBM8A RBP3 NSMCE3 PIGW TFRC NRROS ATPAF2 PCYT1A LMAN2L ATP2A1 HJV CNNM4 CDC45 TANGO2 MIEF2 GP1BB SLC25A1 OTOA ADRA2B TXNRD2 IGLL1 CHAT CORO1A SNAP29 EDC3 SCARF2 UQCRC2 FAN1 MYH11 POLR3GL MIPEP NCAPH NPHP1 SACS ANAPC1 CD19 SGCG TUFM ERCC6 SLC18A3 ALDOA PMP22
Column: 13073_2022_Article_1113.nxml--Gene
Caption: associated recessive disease trait, if the recurrent genomic deletion is expected in greater than **2**  Recessive genes with NAHR-mediated recurrent genomic deletions contributing to more than 20% of the overall disease burdenNPHP1ADRA2BALDOACEP19CORO1ACOX5AEDC3LATMIEF2SLC18A3PMP22OTUD7AGRAPRBM8APRODHUQCRC2NDE1PEX11BPRRT2TUFMCOX10POLR3GLSCARF2B9D1MYH11NCAPHANAPC1CD19HJVPIGWIGLL1ATPAF2CNNM4RBP3SLC25A1FDFT1GP1BBSGCGCHATSNAP29CDC45TBX6NSMCE3NRROSTFRCPCYT1ASACSOTOALMAN2LMIPEPTXNRD2ATP2A1PI4KADYNLT2BTANGO2ZNHIT3ERCC6FAN1ALDH3A2

Paper: PMC9526336
